Paper: PMC8222979
Source: Rummagene, which extracts columns of genes from supplementary tables. Genes are given as human symbols even where the study used another organism, and not in the table's order.

Column: Table_2.docx-0-Gene_markers
Caption: Click here for additional data file
Genes (19): CD163 CD19 CD1C CD209 CD84 CD8A CD8B CEACAM3 CSF3R FCGR3B FCRL2 FPR1 KIR3DL3 MS4A1 MS4A4A NCR1 S100A12 SIGLEC5 THBD
